Gene lists read by software from the paper's tables and supplementary files (Rummagene). Names were converted to human gene symbols, whatever the organism studied; row order is not kept.

Genes (2382): CERK CEP295 OPTN STAC3 HVCN1 FHIT BRCA2 MKI67 ZNF718 XRRA1 DRC3 VPS16 KRR1 REL GSDMD RNF157 KIF18A CSMD1 ZNF674 MAP3K9 ZMYND10 SEL1L LRRFIP2 GSKIP PSMC6 TRIM8 BCAR3 TAMM41 MS4A1 KDM1B PTPRN2 NUDT16 CHST15 ICOSLG CACUL1 BAIAP3 DPY19L3 CEP164 FILIP1L MTHFD1L PSMB1 OGFOD3 RCCD1 SEMA6B ATP6V0A2 KAT2A ARMC5 MPIG6B BCL11A CYB561A3 SIGLEC5 CPNE3 POLN CCDC32 OTOF MFGE8 TNRC6C PCGF1 DDX21 FANCA CARMIL3 ATP6V1A ANLN TRIM4 DDX60L PLAC8 EBPL MIF4GD UMAD1 COL19A1 PLXNA1 SGF29 ESYT1 PIK3R4 SCRIB DIS3L2 EPHX2 FBXO41 RANBP3 CNDP2 PLEKHG2 DSC2 TUB CNKSR3 MCF2L SLAIN2 MMACHC WDR25 SSR2 CLCN7 ECH1 NUP88 GLIPR1 PLEKHB1 VAMP5 F5 REST TRAT1 RDH13 HIVEP2 STEAP3 MED12L CD6 SERPIND1 DDA1 IFT27 ZNF254 ZKSCAN2 MICALL1 SCRN1 PELI1 EIF4G1 TNK1 WRN C12orf42 TMEM94 CISH LDLR NSUN3 INSR CAT OPRL1 IGF2BP3 ZNF827 VPS37A MED15 BIN1 AMDHD1 PIK3C2A ARID1B PHLDB2 ABTB2 IMPA2 ZBED11 TRAF3 CEBPZOS ASB13 PRDX3 CCDC170 WDHD1 CSTA RCAN3 PPP1R7 PPP2R5D NINL TTYH2 PHF11 NAT1 SCUBE3 ZKSCAN8 AGAP3 NFIX DDX31 PLA2G4A PRICKLE1 PLEKHA7 CPVL KIAA0825 TRAF4 MVB12A ANKRD11 DDX46 EXOC1 USP36 ANKLE1 ADAM28 PLD1 P4HA1 HSD17B1 FBXO6 EEIG1 CD40LG ESRRA IPO9 MTERF4 SPRYD3 PIK3C2B RPTOR ZC3H3 WWC3 SF3A1 STAMBP PNPLA7 NRF1 DZIP3 NACC1 MAST2 CD4 KIF3A CRYL1 MLEC HLA-B MADD TSC2 TMX1 TBC1D14 BTN2A2 POLR1C RHOT2 S1PR1 TAFA1 GTF2F2 ZC3H18 CDC42BPB CALCRL ZHX2 RMDN2 USP11 TCF3 HSPBAP1 IFITM3 AP1S1 LRRK2 TDG DCAF7 ATAT1 ETV6 TM9SF4 TGIF2 PPM1G LTBP4 SLC38A11 RBCK1 TATDN2 CDC5L HFE REEP5 AMBRA1 CCDC88C AFAP1L2 UBE2Z FASLG ASXL2 CDS2 FGF2 ACVR1 VRK2 E2F4 ARHGAP22 CFAP251 DOK7 LRRC8B RASSF1 NAALADL2 PLEKHG1 DNAJB4 PI4KB ME2 ESPN ARHGEF17 OASL CENPF DGLUCY ICOS TXNRD1 CSTPP1 MYOF RUBCNL SURF1 TMBIM4 CCR3 IGSF9B KIAA1671 EEFSEC TUT7 PLXND1 LRP2BP RFC2 CCDC92 SLC41A3 ZC3H12D MCU PLA2G15 RAB3IL1 CA6 CYREN C5AR2 DOK4 FNIP1 ROGDI TBC1D23 RAD18 SERHL2 DIDO1 ANGPT2 FCGR2B EDC4 MLH1 UTP6 KANK1 PDCD4 ENAM UBXN8 MRAS CAPS2 ERI3 ST14 CBFA2T3 UBE2O PCNX3 LYSMD2 DHTKD1 ITSN2 CXCL16 STING1 ARHGAP21 RAB13 CPD ZNF154 GGH HNMT OSTF1 SFXN1 FNIP2 AXIN2 FANCI FAM184A MTF1 CNOT4 SGTA IDE DGCR8 ZHX3 TM6SF1 CRTC1 TNF GEMIN5 EVI5 ACIN1 SCD5 OSBPL6 CYB5R3 CNTRL SREBF2 PHF20L1 C3 AKNA NOL4L CEP41 TMT1A MEF2D CXCR6 PML SCAI ACACA IL12RB1 NOL9 DMAC2L SLMAP ZYG11B CAPN12 PCGF3 LENG8 UBE2D4 SCP2 TKT CIMAP1B CCDC150 MAP3K7CL CPSF3 HEATR4 NAPA PPFIBP1 SETBP1 CYFIP2 RPS6KA2 TP53I11 RETREG1 CD320 TRIM5 INTS3 TRIM65 RICTOR APLF DCAF5 RAB11FIP3 DGKZ TOP2A IPO13 ABHD14B LGALS9 ASGR1 PTPRS RAI1 SLC2A9 TAB1 FOXJ2 SYNJ2 GOLGA8A DACT1 GRAMD1A CABLES2 RILPL2 ATG4C AHI1 PPP1R18 DDX24 NRN1 USP40 MFSD12 BCL9 MYO3B GALNT2 MDC1 TCF4 PARN HTT CRELD2 ATP2A2 BEGAIN ZMIZ1 LY86 ADAR DDR1 ABI2 ZNF33B RXFP2 PIEZO1 HADHB POU2AF1 FBXL18 TNS1 TBC1D24 TRAF3IP2 SNX10 ANP32B RNF166 LY6G5C IRF4 MAP2 ACBD6 AMMECR1L SLC27A3 HMBOX1 LRRC59 ATP5F1D ACHE BCAP29 MPRIP ACSF2 ARFIP1 CEMIP AK5 DRAXIN NECAP2 CHST11 MGMT SPAG9 CCDC97 STRIP1 AZIN1 CCL28 SUSD6 NFATC1 HEMK1 BCL9L PPP1R16B PKN2 ARG2 ZBTB40 EPHX1 PDZD8 KHDRBS2 ZNF622 NAA40 NCOA6 CIZ1 ZNF853 DGKH DUSP16 PADI2 SNRK BOD1L1 MYO7A CFL1 TXNRD2 CMTM2 P2RY14 MFF TEP1 HLA-DMA AP1B1 CMC1 FCGR3A PKM AP3M1 SLC2A13 CDC42EP4 ZNF586 TMEM8B SYNGAP1 GLCE TCAIM RAPGEF1 PDE9A SORD DNAJA4 RBL1 ROBO1 PPP1R13B TMEM192 HLA-DRA TMC4 MME SLC17A5 VPS8 AGAP2 ADGRF3 CLSPN SF3B2 KREMEN1 PARP15 CTSB TADA3 MTCH1 NADK2 TOM1L2 TRAPPC3L EPS15 DHCR24 LRRC27 CD86 PEX6 ACADS ATP1A3 KNTC1 SEC13 H6PD LEF1 GTF2H1 PABPC4 TOPBP1 KIF23 PARP1 HEATR5A RBL2 CSGALNACT1 CNP MOB3A TMEM71 SAMHD1 SGSM3 CDK16 SLC9D1 DNM1 PDE4A PSMC5 ACSS1 GATAD2A DPH1 TESPA1 TTC17 RHOBTB2 GOLIM4 SNRNP48 ARID3B PIP5K1C NISCH FAS PPCDC WDR45B CLYBL PRDM11 FAM91A1 ZNF444 LSG1 SH2B1 HAVCR2 ITPR3 PAPSS2 ATIC PAIP2B ARMC8 SH3RF3 GBP1 MLXIP ELF2 R3HDM2 SLF1 AGBL3 TLE5 COL5A3 RNF144A ERC1 VILL FAN1 ABLIM1 GUCY1A1 CACNA1I SEC16A DDX60 ZFYVE16 QTGAL TMEM170B CPT2 TTC21A TRIB3 CBX5 ARSB ABCA5 CEP120 COP1 KLHL8 SPARC TRIM38 ATP5F1A ZNF160 CNNM3 TBC1D5 VAPA LACTB HAUS2 UBAP1L AUTS2 BAHD1 FADS2 MSI2 KCNH8 ATXN1 DHX16 CNOT3 ZNF800 MOV10 XPC CPM TTC7B RHOH ANKFY1 ZNF862 CLEC9A TM9SF3 TSPAN14 NCOA7 SEC31B PSMB3 L3MBTL3 HDC TRERF1 MOB3B ARGLU1 AKAP1 SMARCD1 KATNAL1 CNIH3 SLC48A1 SMAD5 FRMD3 PPFIA4 CCDC15 FCGRT STARD3NL LAMC1 SLFN5 DNAH11 AKAP7 TRABD GPR65 NID1 PPP1R9A SIGIRR AP1G2 NEDD4L ETFDH LAMTOR3 PRDM5 PRRC2B HLA-G VOPP1 IL2RA FDPS ADGRG5 CDC42BPA BAZ2B PPP1R37 KICS2 RGS6 NELL2 RARG PLEKHO1 RNF130 SLC8A1 SFMBT1 NT5DC1 ANKLE2 ZRSR2 SELENON FGD2 TNS3 GPN3 DYM KDM8 SNRNP200 PDCD2 CYRIB GRAMD1B SCAF1 ASB16 DIPK2A SLC39A13 RSAD2 CHUK SLC17A9 PYGB DOCK11 PSMB9 DTHD1 SACS ESR1 DCHS1 MAP4 PLXNA4 ZNF48 GMFG PBX3 ZNF707 RHOT1 CYB5R5 AKAP12 SIK3 NEIL2 CYB5R4 VPS54 IKZF1 TNFRSF21 NRP1 TJAP1 CPNE5 KPNA1 ENG ADARB1 FBXL16 SLC15A4 SUFU VHL PSME3IP1 RAB11FIP2 RASA3 MDN1 EIF3E ZBED5 DSN1 IP6K2 TUBGCP3 UBR4 GPR37L1 FAM193B SAMD8 ZSCAN30 EBF1 LIPC LIMD1 ADCY3 SLC38A1 ADGRG1 IQSEC2 PIK3C3 JADE2 ST3GAL5 DBF4B DAP ZNF395 ERBB2 IKZF4 HSP90AB1 LGALS2 ORC2 ASB1 ADNP ZNF124 PFAS KCNH3 SLC24A4 MICAL1 UQCRFS1 CR2 HEG1 STAU2 CLEC17A CD27 SIPA1L3 PELP1 TBC1D13 IGLL5 RTKN2 STXBP1 SNAP23 OSBPL1A MGST2 ITK KLHL25 IL7R ATP8B2 OSTM1 C4orf36 CASZ1 METAP1D STK35 SOCS2 PITPNB ADD1 PPP6R3 HERC5 AP1M2 PTPRK GIT1 SFMBT2 SUMF1 HADH LMO2 SELENOM SLC16A10 LY6E CDK6 CDHR3 DCAKD P2RX5 CLPTM1 EPSTI1 RUNX1 BATF3 CCR5 GATA3 HEXD MLLT10 PACC1 GALNT10 GARRE1 IGF2BP2 SPI1 TTC31 MAP2K3 ZNF277 HDAC9 AMY2B FBXL17 SFXN2 OAS2 RASGRP1 FXYD5 SPTB RABGAP1L PTCD2 DNAH2 CCDC13 PPP1R12B PKD1 ME3 NASP FBXO32 TMEM53 DTNB CD302 CASK CHRNA2 AGPAT1 PLD4 GID4 SLC35E1 SHLD1 HAUS6 ECT2 PJA2 STRBP MAP3K12 ACOX1 SAXO6 TANK RREB1 YWHAH SNX9 PTK2B MMP28 NSFL1C PRAG1 TFDP1 ELOC ID3 CS KCNMA1 STON2 PANX1 B2M PREP ABCB8 ODAD4 APH1B QKI BNIP3L BTLA JUP MCMBP NSD2 FAM222B ZNF697 GZMM CTPS1 IL1RN ABHD5 PEX14 CD1D SRP68 SIRPG BLNK PGM5 COL8A2 TRAPPC3 UBE2I PI16 MAP1A SLC4A10 SERPINI1 PATZ1 TRIM40 TSHZ1 BIN2 SLC39A14 KDM6B BCL11B PDE7A SHISA5 TTK CRTAP NR3C2 INTS9 ARAP2 IGFBP7 FBXL5 TMEM91 DLL1 MAP2K5 ABL1 TRIM11 BCOR NAA20 ATXN2L SNRNP35 CEP350 PDP2 WASHC3 RLF NAALADL1 LBR CDR2 MBTPS1 MICU3 MAP3K13 BNIP3 PRKAA1 ANKMY2 PPIP5K2 SBK1 PRCC ADAM19 NTSR1 MAN1B1 ZNF638 OTULINL APOL2 MZT2A RAC2 MAGI3 FCER2 LPL EML4 TBC1D22A MTMR12 SMARCD3 UCP2 COPS7B GOLGA3 KCNIP2 SFXN4 NUDT4 ANO8 CAMK4 MTA3 GPSM2 BDH2 RNF216 TSHZ3 MARK2 POLK ZNF609 ADTRP PCK2 POFUT4 NT5C2 PLAAT3 SPICE1 TRIO RPL3 HAAO SH2D4A GPCPD1 RALA SLC25A16 CORIN OBSCN MAPK11 ZWILCH SMG7 MAP3K5 AP3B1 ADORA2B RSBN1L SMG9 PTP4A3 SEMA4B TMEM63A PHF20 ITFG2 CDIP1 YEATS2 PKN1 DOCK9 AGO4 ELMOD2 SLC31A1 CCPG1 TNIP1 MAP3K8 MSR1 USO1 ERCC6 GGA3 SLC25A42 TTC8 BLTP3A ARHGEF18 NCOA5 NR4A2 NSMF DYNC2I1 CDC123 CFAP410 HPCAL4 NGLY1 SND1 CERT1 CTDNEP1 COG5 DESI2 LARGE1 ZNF391 GPATCH8 KCNQ5 ZBTB4 FAM13A TPMT SMPD4 MICAL2 ACTB TMEM243 CYB561D2 NIPSNAP2 HEATR1 FSTL1 IRAG2 ZDHHC9 RAB19 MYO5A AFG2B MED24 BKGD ST8SIA4 RNPEPL1 MTHFR JKAMP SENP6 MTX1 TBC1D31 CAMSAP1 DLG4 SRXN1 NT5DC2 GOSR2 EPB41L2 DLGAP4 TFEC TNRC18 OPA1 HIP1R DNAAF5 ITGA4 GALC FOXO1 BICRA TRIM69 TMED8 FLYWCH1 CEP104 TMEM140 AEBP1 FAM177A1 SAR1A PITPNC1 LTK POFUT1 ARHGEF4 ANKH EMC1 FHIP2B TRIM62 MMP17 ABI3 USP18 NDRG4 FAM135A SETDB2 IDNK ACSF3 FBLN5 MIPEP ENTPD1 CDC7 CDKN1B CARMIL1 NOD1 SH3PXD2A PLAGL2 FHIP1A RNF139 MAP4K3 KIF24 DOCK7 WARS2 VNN2 MGME1 ANKMY1 TRAPPC9 HS3ST3B1 HM13 WTAP TMEM25 ITPR1 RPS9 SMAD3 FCRLA SPIDR BRD4 MAML2 DAXX OLFML1 TCOF1 POLQ MARK4 AP2A2 ABCC5 FYCO1 NR6A1 STAG1 ITGB1BP1 LARP4 RAB1B MSH4 KLHDC1 RHOU OGDH ABHD3 CEP135 ARK2N SGPP2 RANGAP1 LYST MFHAS1 FAR1 SRRM2 JMJD1C MR1 MAP3K14 CD177 PDXDC1 SCML4 CD5 MRC2 TOX SESN1 MXD3 RPS3A TRAPPC8 TPK1 PAX5 PARL TECR SIK2 LONP2 SNX14 ENO2 VPS33A FMNL1 ATP13A2 DCAF1 MOB2 CCDC88A URB1 PURA BACE2 ADPRH ZNF83 PVR DLGAP5 CACTIN NUB1 KCTD10 SYMPK TCEA3 CLEC1B TNFRSF9 ATXN2 ZNF337 SWAP70 FIG4 DGKD FTO MGAM GALNT5 ZNF385A MKNK2 ZSWIM5 CTIF SPECC1 TAP2 PACS2 KCNC4 DYNC1H1 TMC8 SRRT ABR AIFM3 OGFRL1 ACO2 EPAS1 MGAT5 KDM2B ZFYVE28 OLFM4 PTPN6 PDE7B GDPGP1 TNK2 EPG5 TAMALIN SMARCA4 MBOAT1 RELL1 LMNB2 VPS13B ZFYVE26 NCOR2 USP5 ENSA CUX1 HEBP1 DNAH14 TANC2 NICN1 SPTBN1 METTL16 N4BP2L2 HAUS1 TRAF2 WARS1 TTLL7 RLIG1 REXO1 POLH CD109 OTUD4 NAA38 RBMS2 ZNF526 NT5DC4 DNHD1 PSKH1 EVL CCND2 AGTPBP1 EXOC3L1 IRF2 NBN ADAMTS17 IFT140 TC2N SZRD1 TRIM14 MEF2C GPR137 SLC22A23 LMF2 SPMIP4 FAAP100 MAP4K1 ARHGAP17 OSBPL9 TTYH3 ABHD18 MSN G6PC3 ZNF641 SKAP1 NCAM1 SLC60A1 HSP90B1 TRAF1 SMYD4 STXBP2 FAM151B TASOR HENMT1 BCL2 UGGT2 SLC18A2 UBE2W TAS2R14 HK1 SOAT1 INPP5E RASGEF1A SPSB2 PLCB1 EEF2K SFI1 CDC25B VAMP2 DENND5B CCDC186 PPP2R5A CNPPD1 GMCL1 PTPN14 DPP9 RAB27B PCDH9 HECW2 NADSYN1 FMO5 RUBCN DNAH7 ZNF517 HLA-DMB FARP2 GDPD5 MLLT3 WBP2 PPP1R3F SAMTOR ZC3H12A RAPH1 ARHGAP1 ING4 ZNF335 ARPC2 SLC9A1 FBXO9 TBC1D10A KLHL2 KDSR RAB32 ZNF519 TMEM245 SPTBN5 C3AR1 ACACB SPPL2B AHCYL1 IFIT3 ASTN2 IKZF3 SLC35D2 CDK4 KLHL6 CDKL1 LEPROT L3MBTL2 MPHOSPH9 BNC2 MTUS1 ARSG AVL9 MYL4 FBLN7 MYBBP1A SLC1A4 RANBP10 CNR2 PMEPA1 SLC37A1 STK16 OSBPL5 FCRL5 SLC4A1 NAGK CCR9 CFAP92 TONSL EXO1 SLC37A2 ARID5B ZFPM1 BRPF3 SNED1 TVP23B MLANA MAN1C1 TBC1D17 ZDHHC7 GEMIN4 NIBAN3 PARP3 GNMT CAPZB NIPAL3 BICDL1 AGFG1 MFSD1 CNOT6 RNMT PLXDC1 HKDC1 TYW1 MATK SERTAD2 NT5E GPSM1 APOL4 GP6 ACCS EP400 BLZF1 SLC66A3 WDR33 ATXN7L1 RIPOR1 DPEP3 ARNT CCDC134 SLC41A1 PNPLA2 TRPC1 ITGA6 MANBA TNRC6A NPHP3 RAD54L2 MGST3 SNRPD3 CDC14A TSPO VPS41 MTA1 TNFRSF10B POMT2 KIF14 SH2D3A CLSTN3 BLCAP CASP2 UBA7 FNBP1 SLBP DPF2 PRR5L NINJ2 WIZ SMARCAL1 IFI27 IL18 PRKAG2 SMDT1 PIK3IP1 MAP3K2 LDLRAP1 SAMD4A MYCT1 CUBN RPAP1 HSDL2 ATN1 GUCY1B1 CHN2 SLC66A2 PIP4P2 HUS1 LY96 ABI1 UBE2V1 ZNF587B SEMA3C ZNF532 SKI ASAP2 PLA2G6 BLK RHBDF2 UBALD2 PASK SLX4 ATP6AP2 CELSR2 PRUNE2 PCMTD1 ITPKB FUT8 GSTM2 LDAF1 CLHC1 ZYX PAN3 BRIP1 NOD2 CCDC146 DUSP14 CERS4 STXBP5 FARS2 TRIM7 XYLT1 ZER1 NFIC ANO9 AFAP1 USP22 RAB18 NCAPG ATP6V0E2 ZNF831 CLEC12B DIP2A RHD PLEKHB2 NCOR1 HERC3 ZNF415 RAB11FIP5 GNAI3 TLN2 PFKP PPP6R1 IQCB1 CPAP MYO18A BTN3A3 RAVER1 BRK1 ZNF507 DUSP10 CLEC12A RNF43 ASXL1 MINK1 RBMX ENOSF1 HS6ST1 PLEKHA2 TFCP2L1 ZDHHC14 TM2D1 INF2 ARID1A ITM2C PKIG THOC7 RMDN1 ATG9A URB2 PIK3R6 LBH FSTL4 DOHH ANKIB1 GLB1 PFKFB2 GPI OSBPL2 ADPGK WDR24 ARFGAP3 SHTN1 BACH2 HPSE HLA-DPA1 RIPK2 CTSC CIITA CSF1 ZNF865 PARP8 TPD52 VMP1 MARCO GBE1 NEMF DDX59 IKBKE ZNF559 GORASP2 CCRL2 CXXC1 TEX261 ANO2 DCTN1 MIDEAS ENKUR COL9A2 LOXL2 SDHB SLC7A6 PTPN22 APBB1 ZNF292 LZTS2 ALDH5A1 ITCH TRIP10 NCKIPSD HSH2D ZSCAN5A SEMA4F SIRT1 STOX2 KIAA0319L QTMAN NOP14 ARFGAP1 SNX20 SRCAP FAM167A MYRF ZBTB25 CPQ R3HDM4 ZFP30 NF2 AMIGO1 STK17A CCZ1B EPHB2 GABBR1 ARHGAP15 CD28 ARMC7 CEP63 PPARA GATM TBC1D7 ST13 SCFD1 XRN2 VANGL1 RAB37 NLRP2 SLC25A45 MYO16 MECP2 CDKN1A BID TRRAP LRRC37A ATF3 CCDC126 SPATS2L BCAM SLC4A2 FBH1 IL11RA MYCBP REC8 ZNF318 SLC22A15 COQ7 DENND2D METTL9 KALRN SGK3 PCTP IFI44L NLRP3 VIRMA NEK8 MLLT6 C14orf132 ACOX3 ZNF331 EZR SULT1A1 CAPN15 DOCK10 CSK EPHB4 ELAVL1 GPR137B ADAM23 NIPAL2 NRROS TSC22D2 CR1 PUM1 SMG6 POLR1E DMXL2 SLC38A12 NBEA INSC RUNX3 D2HGDH SARM1 RFTN1 EAF2 AFTPH CACNA1C ATP10A HERC4 GNA15 THEM5 MDH2 SLC7A1 ERAP1 SRGAP3 ASPSCR1 LPIN2 LPIN1 STAM2 DCUN1D3 LRCH1 PTEN RABGGTA CFAP58 IL21R MICU2 POLR2A LTBP3 SRP9 PTPN2 M1AP NDC80 KBTBD11 TTC28 POLR1A PATJ EXPH5 MBD2 GRIP1 IFRD1 LRP11 CPA3 PRR12 GAB1 ACD COMMD7 TULP4 PLCG1 TSPAN18 COTL1 ATP1A1 PTPN13 TTI1 ELK3 ARRB1 UBE2E1 FCRL1 TNXB VARS1 PHGDH SPART SMTN LRRC8A UBTF SLC35C1 CCDC127 CCDC136 KIZ FAT1 MED27 TRAF5 PDE6D TTC39A STK38L HCLS1 IL32 PI4KA PDK3 SIK1 EDA CTSW ARMH1 ATP2A3 SEMA6A NUDT2 SLC67A1 ZNF367 ADAM32 HSD17B11 SCN3A STAT1 IRAK3 CLIP2 FAM114A1 COX10 RFX7 WDR86 TAPBP SLC6A9 NLRC5 CETP TAF3 GFOD2 RSRP1 KLHL26 TBXAS1 RAB30 PRDM2 DCTN5 MFSD6 BAG3 F2RL1 MSRB2 SMIM1 SPP1 SLC7A5 TMEM268 SLC5A10 MREG NAT10 ICE1 SMPD3 MIEF1 PRKCA MYO1B LYAR TSPAN13 FBXO44 POMP MFSD2A YWHAE FNTB ARHGEF10L ISG20 BEND5 UGT8 ELF4 RNF217 TNFSF13B SORBS3 CENPT TACC1 LAMP3 SNTB1 FOXK1 ATF7IP GLS2 TMEM229B SDK2 ANKRD28 TRIM22 PCED1B ZW10 VRK1 TBC1D1 PKP4 SIT1 TRABD2A HELZ2 GOLM1 WNK1 DTX1 CSNK1G1 VAC14 AHDC1 NFX1 RAB2A LARGE2 TRIM26 MAP1LC3A DECR1 NCK1 WNT4 CACNA1A DNAH8 ATF7 CCDC175 WDTC1 PCNX2 TMEM120A FGFR1 BATF2 ZBP1 KNL1 GRIPAP1 CPSF6 ACOT7 RAMAC SETD1B GLB1L2 LILRB1 PPCS VASH1 ENO1 ILF3 TCF7L2 PLA2G4C LAIR2 PRKN LYVE1 WBP11 PGM2L1 CBFA2T2 HS3ST1 TMEM70 UQCC1 PLXDC2 CBR4 PSAT1 SUPT5H HSBP1 ABLIM3 PSMA4 LRSAM1 NUP210 WASF2 MORC2 CHI3L2 SETD1A CCAR2 BDH1 AKAP19 MAP7D1 MAML1 TMEM150B HNRNPUL1 CEP72 EIF3B CYBC1 ZBTB7A SREBF1 EIF3L IL2RB BTBD2 PLPP1 UBE2L6 RASA1 ALG10B PSTPIP2 IRS1 DNAJC8 TCF25 SEMA4D JAK2 HNRNPF EVI5L SEC31A EHD3 MBD1 NFATC2 PANK1 POLR1H AACS RUFY4 RIMS3 DGAT2 ADAT1 RGS10 DARS1 LGALS12 NTNG2 SP140 CD38 YLPM1 MON2 SERPING1 CLSTN1 TEKTIP1 ETS1 VAV2 TFAP4 MTHFS U2AF2 LARP1 FGFBP2 MAP4K2 XRCC1 CHCHD6 TMEM33 PPP1R3E TM7SF3 TMEM266 ZGPAT RASSF5 PDK1 CD22 SNX30 SLC26A1 EPB41L5 CDC16 CCR7 AFF3 PTAR1 ANKRD55 FBXO46 SWT1 SIRPB2 CAMKMT MALSU1 CHMP7 XRCC4 RNF213 ZNF347 IFNLR1 ENC1 ANAPC5 FLNB GTF2I SLC35D4 FRYL WDFY1 VPS13D STARD9 BUB1B PEA15 NMT2 SMAD7 DAPP1 HHAT BMF SNRPB2 AP3S1 ALDH9A1 ZBED4 CR1L MYO1C MSANTD2 NECAB1 CRPPA ABHD17C DENND10 CRTC3 AGPAT3 OAS3 KLHL3 GAA TAP1 FCMR RHBDD1 NEK9 PLIN5 PLEKHA1 ACOT11 PARM1 NRG1 SNRPA ELOA EPB41L3 TNFAIP3 DSTN CD151 OMA1 SF3B1 GLYR1 SH3RF1 PTPN7 AGRN DUOX1 CTSS DDO TMEM65 SLC25A21 MRTFA PMEL GATAD2B MMP24OS MRPL21 KIAA0232 PPP2R1A CRAMP1 PICALM CSPP1 TCF7 MTOR ZDHHC17 NR1I3 ZNF512B MYO5B GSTM4 SYS1 TNIK DDX42 MAPKAPK5 PDCD6 PXN EPN1 XAF1 GSAP NEBL ZC2HC1A LY75 CLIP1 ZGRF1 FHL2 SLC29A1 PPP1R9B TM7SF2 BANK1 SPATA20 GGT1 PCBP2 SNAPC4 TMOD1 RTN1 ANKS6 BCR TRHDE TESK2 ADCK1 AP3D1 CHD3 LMO7 PRRC2A HSPG2 ZFYVE9 ARHGEF3 TGFB1 RELCH PDGFRB SLC35F2 MTCL2 RSPH9 IGIP PLB1 LRP8 C20orf204 COX4I1 TDP1 DHRS7 SH3BP5L SUSD4 UBASH3A CHD9 KANSL1 CD81 CCNY NPC1 DENND1B ADRA2A VPS53 MBOAT2 INPP4B SCLT1 STAP1 DEGS1 EIF4H HAGHL ZKSCAN3 PSMD11 POU2F2 STT3B CD200 CNTLN NR1D2 GSTK1 ACAP2 PROSER1 WNT2B PRMT2IP PRKD2 PRDM1 UBOX5 GCSAM CIPC AOC1 CIC TSEN34 CREB3L2 SRC ACSM1 CNNM4 PNPLA6 ALDH1A1 DNMT3A KLHL42 ARL17B PTH2R PRKCE KANSL3 CROCC NBPF1 SYNE3 KYNU MLH3 SUMO3 SNPH ANGEL1 ITGAL RASGRF2 DPYD DERA SBSPON DHODH BICDL2 FPR2 SIAH2 SACK1G ACADSB YY1 GMPS SLC4A8 TOMM20 TLR4 ATAD2B MGAT3 FGL2 ERFE FOXP1 ZNF175 FIBP SERINC5 TPCN1 MX1 SACK1A PSMG4 ST6GAL1 ALS2 GNG7 ABCC1 SPTAN1 COPS3 STX12 CLCN4 ADAM15 PRDM15 FEZ1 ZMIZ2 VIPR1 TSPAN7 AKAP6 PGM2 ZSCAN22 PEDS1 GPHN CD244 TRIQK TRAM2 RGL1 CHAMP1 ZFP64 ATG5 LMLN TREM1 GRN MPI FURIN MMP9 CUTC S100B HIVEP3 CHMP3 UPP1 PODXL2 NELFA TST EPB41L4A KATNA1 SPSB1 SPATA6L FBXO31 IKBIP CAV2 SOS1 EIF4G2 BCL7A BICD1 DROSHA EPHA4 MFSD11 CABIN1 KLHDC4 ATP7A CXCR5 USP9X CCDC77 REEP3 TAF12 USP42 HDAC2 PEAR1 SLC71A2 SSU72 MRE11 UBAC2 CASP9 CACNA2D3 CD163 PARVB CEP170 ANK1 ANP32A NRDE2 ALPK1 CRLS1 TAF4 SLC35F5 LHPP SLAMF7 NEDD4 OAS1 RNFT2 ZC3H7B ZNF775 TYMP PAM NCKAP5L XXYLT1 CARD11 CELF1 BRF1 OSBPL10 FLT3 ADK SLC6A12 NUDT5 SEL1L3 ADAMTS6 GRK6 ARHGAP42 JUND GLB1L3 EPPK1 BCAS4 MTSS1 TEF BBX FBRSL1 PSPC1 APP NEFH INTS8 PITPNM2 MAP1S RAP1B RBBP8 CARMIL2 PRPF8 TNFSF4 MEN1 ZNF208 ACBD4 CCDC141 VPS50 KIAA0586 PHF2 MAP3K7 KMT2A HYOU1 ZNF598 RPN1 SNX18 GGTA1 HIBCH CMIP ITGA2 FAM174A CMKLR1 HADHA DIAPH1 RBM6 ZFP36 SNX24 PRIMPOL ELK1 BRD1 NUCB1 EHD1 PRPF18 NDUFAF7 GCC2 AASS AGMAT CD72 REV1 PIGX SATB1 CELSR1 CCDC85C OSMR
Column: supplementary_table_s2_ddac079.xlsx-Table_S2-Unnamed_1
Caption: transcript significantly associated with ethnicity (innermost track of the Circos plot in Fig. 3D, **Supplementary Material, Table S2**)  Click here for additional data file

Genes (198): CD180 OTOA C6orf52 CHD1 RHOB EPS8L3 ZNF117 SLC10A1 TOP1MT TGM7 LRRC37A DPYSL4 MAPDA AREG CXCR3 CCR6 SLC22A16 DNAAF11 HOXA6 EREG THBS1 ZCCHC2 VAX2 SUPT4H1 AGAP9 PF4V1 PSD4 RGS1 BRAF KLF6 AFG2A SLC16A7 ZNF600 AMH TPRG1L C1QL3 PRG3 PARK7 MFSD6L EPX MPO KTI12 ANKRD36C LRRC36 NBPF15 EIF4B ENTPD5 DUSP16 SLC16A6 ACCS CFAP57 PTPDC1 PCDHGB4 POLR2J3 CLPP PTPN12 TTLL5 HDDC2 SAMD8 PCGF3 LRRC37A2 UCK1 CD3G DUSP1 TMEM204 CDH19 CYP2S1 SCTR SRR DZIP1L CLEC4A FTCD VAV1 PCDHB6 LIAT1 ANKRD65 IPMK TRIM4 TNFRSF17 ARRDC3 NALF2 POLR2J2 ASAH2 ZBTB10 SNX7 MXRA7 ACOT1 PLXNA3 SPINK2 CCDC144A C16orf54 ZNRF3 TEX14 CD9 RNF152 HTRA3 EBLN2 GSTM3 LRRC8B IL40 ETFRF1 PTP4A1 UGGT2 SPATC1L ARR3 PDE4D FOLR3 NAIF1 MIPOL1 ACKR1 PHC3 NDNF ROBO1 CCDC122 ACSM1 HEPHL1 NADSYN1 BIRC7 TDRD12 DCXR PDLIM3 AK4 SULT1A1 CHD1L ITGB3BP CBLB AKR1B10 LIPT2 TAMM41 FBXO39 PGAP1 SIK1 MRPL36 MRPS18C TTBK2 DOK2 RPS6KL1 OXCT2 ROPN1 PRSS21 ALDH7A1 FCGBP CFAP70 HTR3C D2HGDH GSTM4 TRPM2 LRRIQ3 COL28A1 CORO1A LCOR RBM11 TYW2 KIR3DL1 F8A1 MCM8 PKD1L3 PSMB5 ATP13A3 SLC44A5 NCAM1 CD1E LGR5 FAM3A GTF2IRD2 XRRA1 ZNF780A C4BPA RAD18 TREML4 TMEM140 ADGRE1 NPIPB15 ZNF492 SPSB2 DHRS4L2 RASA4B KDM5B S1PR4 KDM7A CES1 CNOT6L NBPF14 SERPINC1 ERRFI1 SPTA1 PDK1 RLF ADCYAP1R1 YBEY CD1B ADH6 GIMAP6 PCDHGA4 SLC39A4 TMEM185A TMEM14C LY6K
Column: supplementary_table_s6_ddac079.xlsx-Table_S6-Unnamed_1
Caption: vary in the whole blood transcriptome profile of African, American and European populations (29) (**Supplementary Material, Table S6**)  Click here for additional data file

Paper: PMC9476622 (part 2 of 2)
